Gene lists read by software from the paper's tables and supplementary files (Rummagene). Names were converted to human gene symbols, whatever the organism studied; row order is not kept.

Genes (5): STAT1, STAT2, STAT3, STAT4, STAT6
Column: cancers-15-02485.nxml--Proteins
Caption: subsequent STAT activated depends on the cytokine and the receptor it activates, summarized in **Table 1**  Activators of STAT signalingSTAT1STAT2STAT3STAT4STAT5STAT6

Paper: PMC10177275
